Paper: PMC10797150
Gene lists read by software from the paper's tables and supplementary files (Rummagene). Names were converted to human gene symbols, whatever the organism studied; row order is not kept.

Column: mmc1.pdf-9-Unnamed_2
Genes (12): NR5A1, TREX1, BTD, VCAN, ARID1B, GAA, OCA2, SYNE1, SZT2, GALC, SIK1, ODAD2

Column: mmc1.pdf-11-Unnamed_2
Genes (8): FAT4, PCNT, DHCR7, H6PD, NR5A1, ACAN, IL17RD, DYNC2H1
